Paper: PMC6837541 (part 2 of 3)
Gene lists read by software from the paper's tables and supplementary files (Rummagene). Names were converted to human gene symbols, whatever the organism studied; row order is not kept.

Column: pcbi.1007445.s002.xlsx-HNSCC-SCMarker
Caption: **S1 Data**  Marker gene list.(XLSX)  Click here for additional data file
Genes (789): A2M, ABCA8, ACADVL, ACAP1, ACKR1, ACTA2, ACTG2, ACTN1, ACTR3, ADAMTS1, ADAMTS4, ADCY4, ADCYAP1, ADGRL4, ADIPOR1, ADRM1, AEBP1, AIF1, ALOX5, ALOX5AP, ANAPC16, ANKRD10, ANKRD36, ANKRD44, ANXA1, ANXA2, ANXA5, ANXA7, AOAH, AOC3, AP2M1, AP3S1, APLP2, APOBEC3C, APOL2, APRT, ARF1, ARF4, ARF5, ARF6, ARHGAP1, ARHGAP45, ARHGAP9, ARHGDIB, ARHGEF1, ARID4B, ARID5B, ARL6IP1, ARL6IP5, ARLN, ARPC1B, ARPC3, ARPC5, ARRDC3, ASPH, ATF3, ATF4, ATP1A1, ATP1B3, ATP5F1A, ATP5F1B, ATP5F1C, ATP5MC2, ATP5MC3, ATP5PB, ATP5PO, ATP6AP1, ATP6AP2, ATP6V0B, ATP6V0E1, ATRAID, AUP1, AXL, AZGP1, BATF, BCAP31, BCL6, BGN, BHLHE40, BIRC3, BRK1, BSG, BST2, BTF3, BTG2, BUB3, BUD31, BZW1, C11orf58, C16orf54, C1QA, C1QB, C1QBP, C1QC, C1QTNF5, C1R, C1S, C4A, C4B, C4B_2, CALML3, CALU, CANX, CAP1, CAPG, CAPN2, CAPZA1, CAPZA2, CASQ2, CAV1, CAVIN1, CBR1, CBX3, CCL4, CCL4L1, CCL4L2, CCL5, CCN1, CCN2, CCND2, CCNI, CCNL2, CCR8, CCT2, CCT3, CCT4, CCT5, CCT6A, CCT7, CD163, CD164, CD2, CD247, CD27, CD3D, CD3E, CD3G, CD44, CD46, CD52, CD53, CD59, CD63, CD69, CD74, CD79A, CD8A, CD8B, CD9, CD93, CD96, CD99, CDC37, CDC42, CDH3, CDH5, CDH6, CDK15, CELF2, CHCHD2, CHD2, CHMP1B, CHMP2A, CHP1, CHRDL2, CHRNA1, CIB1, CLCA2, CLDN4, CLEC14A, CLEC2D, CLIC1, CLIC4, CNN1, CNN3, CNOT9, COL14A1, COL1A1, COL1A2, COL3A1, COL6A1, COL6A2, COL6A3, COMT, COPE, COPS6, CORO1A, COTL1, COX4I1, COX5A, COX7A2L, CPA3, CREM, CRIP2, CRISP3, CRISPLD2, CRTAM, CSDE1, CSF1R, CSN3, CSNK1A1, CST3, CST7, CSTB, CTLA4, CTNNA1, CTSB, CTSD, CTSG, CTSK, CTSW, CTTN, CXCL13, CXCR4, CXCR6, CYB5R3, CYBB, CYC1, CYCS, CYP4F11, CYTIP, DAD1, DAND5, DBI, DCN, DDIT4, DDOST, DDX3X, DERL3, DIPK2B, DMBT1, DNAJA1, DNAJC3, DPT, DSG3, DSP, DSTN, DUSP2, DUSP4, DYNLT1, EBF1, ECH1, ECSCR, EEF1B2, EEF1D, EEF2, EID1, EIF2S3, EIF3C, EIF3D, EIF3E, EIF3F, EIF3G, EIF3H, EIF3I, EIF3K, EIF3L, EIF3M, EIF4A2, EIF4A3, EIF4B, EIF4H, EIF6, EMC4, EMCN, ENO1, EPCAM, ERGIC3, EWSR1, EZR, F11R, FABP5, FAM3D, FCAR, FCER1A, FCER1G, FCGR3A, FDCSP, FGFBP2, FHL5, FKBP1A, FKBP5, FKBP9, FN1, FOXP1, FOXP3, FRZB, FSTL1, FUS, FYB1, FYN, G3BP1, GABARAP, GDPD1, GHITM, GIMAP7, GLG1, GLUL, GMFG, GNAS, GNLY, GPI, GPNMB, GPR183, GPX1, GPX4, GRB2, GRN, GSN, GSTK1, GSTO1, GSTP1, GUK1, GZMA, GZMB, GZMH, GZMK, H2AZ1, H3-3A, H4C14, H4C15, HBP1, HCLS1, HDC, HDLBP, HERPUD1, HIF1A, HINT1, HLA-DPA1, HLA-DPB1, HLA-DRA, HLA-DRB1, HLA-F, HM13, HMGN1, HNRNPA2B1, HNRNPC, HNRNPF, HNRNPM, HNRNPR, HPGDS, HSP90B1, HSPA1A, HSPA1B, HSPA9, HSPD1, ICOS, IDS, IER2, IFI16, IFI27, IFITM1, IFITM2, IFRD1, IGFBP4, IGFBP5, IGFBP7, IGLL1, IGLL5, IGSF6, IL2RB, IL2RG, IL33R, IL7R, ILF2, ILF3, INPP5D, IQGAP1, IRAG1, IRF9, ISG15, ISG20, ISLR, IST1, ITGB1, ITGB2, ITK, ITM2A, IVNS1ABP, JAK3, JAML, JCHAIN, JPT1, JTB, JUN, JUP, KDELR2, KIR2DL4, KLF6, KLRC2, KLRC3, KLRC4, KLRC4-KLRK1, KLRD1, KLRK1, KMT2E, KRT14, KRT17, KRT18, KRT19, KRT5, KRT6A, LAMA2, LAMP2, LAPTM4A, LAPTM5, LAT, LBH, LCK, LCP1, LDHB, LEPROT, LGALS3, LGALS3BP, LHFPL6, LITAF, LMAN2, LMNA, LMOD1, LRPAP1, LRRC26, LRRFIP1, LSP1, LST1, LTB, LUM, MAGED2, MAP1B, MAP1LC3C, MAPK1IP1L, MAT2A, MAT2B, MATR3, MCAM, MCL1, MDH1, MDH2, MFAP4, MFRP, MGP, MGST3, MIDEAS, MLF2, MNDA, MORF4L1, MORF4L2, MRC1, MRFAP1, MS4A2, MS4A6A, MS4A7, MSN, MSR1, MUC7, MUSK, MUSTN1, MXRA8, MYADM, MYDGF, MYF5, MYH9, MYL12B, MYL9, MYLK, MZB1, NACA, NAMPT, NAP1L4, NDUFA11, NDUFA12, NDUFB10, NDUFB8, NDUFB9, NDUFC2, NDUFS8, NDUFV2, NEDD8, NFE2L2, NFKBIZ, NGRN, NHERF1, NKG7, NME1, NME2, NNMT, NONO, NPC2, NPM1, NR4A1, NR4A2, NRIP2, NUCLEOLIN, NUDC, NUTF2, NXF1, NXF2, NXF2B, OCIAD2, ORC4, OS9, OSTC, OTUB1, P4HB, PAFAH1B2, PAIP2, PAPOLA, PARK7, PBXIP1, PCBP2, PCOLCE, PDCD6, PDE4B, PDGFRA, PDGFRB, PDIA3, PDIA4, PDIA6, PDLIM1, PEBP1, PECAM1, PER2, PERP, PFDN5, PGAM1, PGK1, PHB1, PHLDA1, PIGR, PIGY, PIK3IP1, PIM2, PIP, PIP4K2A, PKM, PLN, PLP2, PLS3, PLVAP, PMAIP1, PMP22, POLR2E, POMP, PPA1, PPIB, PPP1CA, PPP1R10, PPP1R15A, PPP2CA, PPP2R1A, PPT1, PRDM1, PRDX1, PRDX2, PRDX3, PRDX5, PRDX6, PRELID1, PRELP, PRF1, PRKAR1A, PRMT1, PRNP, PSMA1, PSMA2, PSMA3, PSMA4, PSMA6, PSMA7, PSMB1, PSMB3, PSMB4, PSMB5, PSMB6, PSMB7, PSMB8, PSMC1, PSMC3, PSMC5, PSMD11, PSMD2, PSMD4, PSMD7, PSMD8, PSME2, PTGES3, PTPN22, PTPRB, PTPRC, PTPRCAP, PUF60, PYURF, RAB10, RAB1A, RAB5C, RAB7A, RAC2, RACK1, RAMP3, RAN, RAP1B, RARRES2, RASSF5, RBM3, RBMX, RCN3, RGCC, RGS1, RGS13, RGS2, RGS5, RHOA, RHOC, RHOH, RNASE6, RNF19A, RNH1, RNPS1, RPN1, RPN2, RTN3, S100A10, S100A11, S100A16, S100A2, S1PR1, SAMSN1, SARAF, SAT1, SBDS, SCPEP1, SDC1, SDCBP, SDHD, SEC31A, SEC61A1, SELENOT, SELENOW, SELL, SELP, SELPLG, SERBP1, SERINC1, SERPINB5, SERPINB9, SERPING1, SF3B1, SFN, SFRP2, SH3BGRL3, SH3KBP1, SHISA5, SHISA9, SIRPG, SLA, SLA2, SLC25A3, SLC25A6, SLC2A1, SLC2A3, SLC35F6, SLC38A1, SLC3A2, SNRPB, SNRPC, SNRPD2, SNRPD3, SNU13, SOD1, SOD2, SOD3, SP100, SPARC, SPARCL1, SPCS1, SPINT2, SPOCK2, SQSTM1, SRGN, SRP9, SRSF2, SRSF6, SSBP1, SSR1, SSR2, SSR4, ST13, STAT1, STAT2, STAT3, STAT4, STK17B, STOM, STRAP, SULT1A3, SULT1A4, SUMF2, SUMO1, SUMO2, SURF4, SYNGR2, SYNPO2, SYTL3, TACSTD2, TAGLN, TAGLN2, TALDO1, TAP1, TAPBP, TARP, TBC1D10C, TBCB, TCF4, TCN1, TCP1, TECR, TENT5C, TFG, TFRC, THBS1, TIGIT, TIMP3, TM4SF1, TM9SF2, TMBIM4, TMED10, TMED2, TMED9, TMEM212, TMEM50A, TMEM59, TNFAIP3, TNFRSF1B, TNS1, TOR1AIP2, TP63, TPM1, TPM2, TPM3, TPM4, TPSAB1, TPSB2, TPSD1, TRAT1, TRIM29, TRMT112, TSC22D1, TSC22D3, TSPO, TSPYL1, TSPYL2, TUBA1A, TUBA1B, TUBB, TUBB4B, TXNIP, TYROBP, U2AF1, UBE2D3, UBE2L6, UBE2V1, UQCRC1, UQCRQ, USP22, VAMP8, VAPA, VCP, VDAC2, VIM, VMP1, VPS29, VSIG4, VWF, WDR1, WDR83OS, WSB1, WTAP, XAGE1A, XAGE1B, XRCC5, XRCC6, YPEL5, YWHAB, YWHAQ, ZBTB16, ZC3HAV1, ZFAND5, ZFP36, ZG16B, ZNF331

Column: pcbi.1007445.s002.xlsx-HNSCC-Top_expressed
Caption: **S1 Data**  Marker gene list.(XLSX)  Click here for additional data file
Genes (799): ACADVL, ACTB, ACTG1, ACTN1, ACTR3, ADIPOR1, ADIRF, ADRM1, ALDOA, ANAPC11, ANAPC5, ANKRD10, ANXA1, ANXA2, ANXA5, ANXA7, AP2M1, AP3S1, APEX1, APLP2, APOBEC3C, APRT, ARF1, ARF4, ARF5, ARGLU1, ARHGDIB, ARID5B, ARL6IP1, ARL6IP4, ARL6IP5, ARLN, ARPC1B, ARPC2, ARPC3, ARPC4, ARPC5, ASTN2, ATF4, ATP1A1, ATP1B3, ATP5F1A, ATP5F1B, ATP5F1C, ATP5F1E, ATP5IF1, ATP5MC1, ATP5MC2, ATP5MC3, ATP5ME, ATP5MF, ATP5MG, ATP5MJ, ATP5MK, ATP5PB, ATP5PD, ATP5PF, ATP5PO, ATP6AP1, ATP6AP2, ATP6V0B, ATP6V0E1, ATP6V1F, ATP6V1G1, ATRAID, AUP1, AURKAIP1, B2M, B4GALT1, BANF1, BCAP31, BEX3, BHLHE40, BRD2, BRK1, BSG, BST2, BTF3, BTG1, BUB3, BUD31, BZW1, C11orf58, C12orf57, C1QBP, C1R, C1S, C1orf56, C6orf62, CALD1, CALM1, CALM2, CALR, CANX, CAP1, CAPG, CAPN2, CAPZA1, CAPZA2, CAPZB, CAV1, CAVIN3, CBR1, CBX3, CCL5, CCNI, CCNL1, CCNL2, CCT2, CCT3, CCT4, CCT5, CCT6A, CCT7, CCT8, CD164, CD44, CD46, CD59, CD63, CD74, CD9, CD99, CDC37, CDC42, CDK5RAP3, CDKN1A, CFL1, CFLAR, CHCHD2, CHMP1B, CHMP2A, CHP1, CIAO2B, CIB1, CIRBP, CLDND1, CLIC1, CLK1, CLTA, CNBP, CNIH4, CNN2, CNN3, CNOT9, CNPY2, COA3, COMT, COPE, COPS6, COX4I1, COX5A, COX5B, COX6A1, COX6B1, COX6C, COX7A2, COX7A2L, COX7B, COX7C, COX8A, COXFA4, CPNE1, CRIP1, CSDE1, CSNK1A1, CSRP1, CST3, CSTB, CTNNA1, CTNNB1, CTSB, CTSC, CTSD, CTTN, CUTA, CYB5R3, CYC1, DAD1, DAZAP2, DBI, DDIT4, DDOST, DDX39A, DDX3X, DDX5, DHRS7, DNAJA1, DNAJB1, DNAJB6, DNAJC8, DSTN, DUSP1, DYNLL1, DYNLT1, ECH1, EDF1, EEF1A1, EEF1B2, EEF1D, EEF1G, EEF2, EGR1, EID1, EIF1, EIF2S3, EIF3C, EIF3D, EIF3E, EIF3F, EIF3G, EIF3H, EIF3I, EIF3K, EIF3L, EIF3M, EIF4A1, EIF4A2, EIF4A3, EIF4B, EIF4G2, EIF4H, EIF5, EIF5A, EIF6, ELOB, EMC4, EMC7, ENO1, ENSA, ERGIC3, ERH, ETFB, EWSR1, EZR, FABP5, FAU, FDPS, FKBP1A, FKBP5, FKBP9, FLNA, FLOT1, FOS, FOSB, FTH1, FTL, G3BP1, GABARAP, GADD45B, GAPDH, GDI2, GHITM, GLG1, GLTP, GLUL, GNAS, GNG5, GPI, GPNMB, GPX1, GPX4, GRN, GSN, GSTK1, GSTO1, GSTP1, GTF3A, GUK1, H2AZ1, H3-3A, H3-3B, HADHA, HERPUD1, HFE, HIF1A, HIGD2A, HINT1, HLA-A, HLA-B, HLA-C, HLA-E, HLA-F, HM13, HMGB1, HMGN1, HMGN2, HMGN3, HNRNPA1, HNRNPA2B1, HNRNPC, HNRNPDL, HNRNPF, HNRNPH1, HNRNPK, HNRNPM, HNRNPR, HSBP1, HSP90AA1, HSP90AB1, HSP90B1, HSPA1A, HSPA1B, HSPA5, HSPA8, HSPA9, HSPB1, HSPD1, HSPE1, ID1, ID2, ID3, IDH2, IER2, IFI16, IFI27, IFI6, IFITM1, IFITM2, IFITM3, IFNGR1, IGFBP7, IL32, ILF2, ILK, IRF9, ISCU, ISG15, IST1, ITGB1, ITM2B, IVNS1ABP, JUN, JUNB, KDELR2, KLF6, KRT14, KRT17, KRT18, KRT5, KRT6A, KRTCAP2, LAMP2, LAMTOR4, LAMTOR5, LAPTM4A, LDHA, LDHB, LGALS1, LGALS3, LGALS3BP, LITAF, LMAN2, LMNA, LSM12, LTAP1, LY6E, MAGED2, MAP1LC3B, MAT2B, MATR3, MCL1, MDH1, MDH2, METTL21A, MIF, MLF2, MMADHC, MOB1A, MORF4L1, MORF4L2, MRFAP1, MRPL51, MRPS21, MRPS24, MSN, MT1X, MT2A, MVP, MYDGF, MYH9, MYL12A, MYL12B, MYL6, NAA20, NACA, NAMPT, NDUFA1, NDUFA11, NDUFA12, NDUFA13, NDUFA6, NDUFA9, NDUFAB1, NDUFB10, NDUFB2, NDUFB3, NDUFB4, NDUFB7, NDUFB8, NDUFB9, NDUFC1, NDUFS2, NDUFS5, NDUFS6, NDUFS7, NDUFS8, NDUFV1, NDUFV2, NEDD8, NFE2L2, NFKBIA, NFKBIZ, NGRN, NHERF1, NHP2, NME1, NME2, NOL7, NONO, NOP10, NOP58, NPC2, NPM1, NR4A1, NRBP1, NUCLEOLIN, NUDC, NUTF2, NXF1, OAZ1, OCIAD2, OPHN1, ORC4, OS9, OST4, OSTC, OTUB1, P4HB, PABPC1, PAFAH1B2, PAIP2, PAPOLA, PARK7, PCBP1, PCMT1, PDCD4, PDCD5, PDCD6, PDIA3, PDIA4, PDIA6, PDLIM1, PEBP1, PERP, PFDN5, PFN1, PGAM1, PGK1, PHB1, PHB2, PIGY, PKM, PLP2, PLS3, POLR2G, POMP, PPA1, PPIA, PPIB, PPP1CA, PPP1CB, PPP1R15A, PPP2CA, PPP2R1A, PPT1, PRDX1, PRDX2, PRDX3, PRDX4, PRDX5, PRDX6, PRELID1, PRKAR1A, PRMT1, PRNP, PRR13, PSAP, PSMA1, PSMA2, PSMA3, PSMA4, PSMA6, PSMA7, PSMB1, PSMB10, PSMB3, PSMB4, PSMB5, PSMB6, PSMB7, PSMB8, PSMB9, PSMC1, PSMC3, PSMC5, PSMD11, PSMD2, PSMD4, PSMD7, PSMD8, PSME1, PSME2, PTGES3, PTMA, PUF60, PYURF, RAB10, RAB1A, RAB1B, RAB7A, RABAC1, RACK1, RAD23A, RAN, RANBP1, RAP1B, RBM3, RBM39, RBM4, RBM6, RBM8A, RBMX, RBX1, RHOA, RHOC, RNASEK, RNF181, RNH1, RNPS1, RPL10, RPL10A, RPL11, RPL12, RPL13, RPL13A, RPL14, RPL15, RPL17, RPL18, RPL18A, RPL19, RPL21, RPL23, RPL23A, RPL24, RPL26, RPL27, RPL27A, RPL28, RPL29, RPL3, RPL30, RPL31, RPL32, RPL34, RPL35, RPL35A, RPL36, RPL36A, RPL36AL, RPL37, RPL37A, RPL38, RPL39, RPL4, RPL41, RPL5, RPL6, RPL7, RPL7A, RPL8, RPL9, RPLP0, RPLP1, RPLP2, RPN1, RPN2, RPS10, RPS11, RPS12, RPS13, RPS14, RPS15, RPS15A, RPS16, RPS17, RPS18, RPS19, RPS2, RPS20, RPS21, RPS23, RPS24, RPS25, RPS26, RPS27, RPS27A, RPS28, RPS29, RPS3, RPS3A, RPS4X, RPS5, RPS6, RPS7, RPS8, RPS9, RPSA, RSL1D1, RTN3, RTRAF, S100A10, S100A11, S100A16, S100A4, S100A6, SAP18, SAR1A, SARAF, SAT1, SBDS, SCPEP1, SDCBP, SDHA, SDHB, SDHD, SEC22B, SEC31A, SEC61A1, SEC61B, SEC61G, SELENOK, SELENOM, SELENOS, SELENOT, SELENOW, SERF2, SERINC1, SERINC3, SERP1, SERPING1, SET, SF3B1, SF3B6, SGK1, SH3BGRL3, SHISA5, SHISA9, SIVA1, SKP1, SLC25A3, SLC25A5, SLC25A6, SLC2A1, SLC35F6, SLC38A2, SLC3A2, SLIRP, SNRPB, SNRPD2, SNRPG, SNU13, SOD1, SOD2, SON, SP100, SPCS1, SPCS2, SPINT2, SQSTM1, SRGN, SRI, SRP14, SRP9, SRSF2, SRSF3, SRSF5, SRSF6, SRSF7, SSB, SSBP1, SSR2, SSR4, ST13, STAT1, STAT3, STOM, STRAP, SUB1, SUMF2, SUMO1, SUMO2, SURF4, SYNGR2, TACSTD2, TAF9, TAGLN2, TALDO1, TAP1, TAPBP, TAX1BP1, TBCB, TCP1, TECR, TFG, THRAP3, TIMP1, TM4SF1, TM9SF2, TMA7, TMBIM1, TMBIM4, TMBIM6, TMED10, TMED2, TMED9, TMEM147, TMEM230, TMEM258, TMEM50A, TMEM59, TMSB10, TMSB4X, TNFAIP3, TOB1, TOMM5, TOMM7, TPI1, TPM3, TPM4, TPT1, TRA2A, TRAM1, TRAPPC3, TRMT112, TSC22D1, TSC22D3, TSPO, TSPYL1, TUBA1A, TUBA1B, TUBA1C, TUBB, TUBB4B, TUFM, TXN, U2AF1, UBA52, UBB, UBC, UBE2B, UBE2D3, UBE2L6, UBE2V1, UBL5, UGP2, UQCR10, UQCR11, UQCRC1, UQCRFS1, UQCRH, VAMP8, VAPA, VCP, VDAC1, VDAC2, VDAC3, VIM, VMP1, VPS28, VPS29, WDR1, WDR83OS, WSB1, WTAP, XRCC5, XRCC6, YBX1, YPEL5, YWHAB, YWHAE, YWHAQ, YWHAZ, ZFAND5, ZFP36, ZFP36L1, ZFP36L2, ZNF207

Column: pcbi.1007445.s002.xlsx-HNSCC-Top_Variable
Caption: **S1 Data**  Marker gene list.(XLSX)  Click here for additional data file
Genes (722): A2M, ABCD2, ABI3, ACAP1, ACKR1, ACTA1, ACTA2, ACTG2, ADAM28, ADCYAP1, ADGRE3, ADGRG3, ADH1B, ADORA2A, AFP, AGR3, AGT, AHSP, AIF1, AKAP14, ALOX5, ALOX5AP, AMHR2, AMPD1, ANGPTL7, ANKRD24, ANKRD55, AOAH, APBB1IP, APOBEC3G, APOBEC3H, APOC2, APOD, AQP1, AQP9, ARHGAP15, ARHGAP25, ARHGAP45, ARHGAP9, ARHGDIB, ARRDC5, ASB10, ASCL3, ASGR2, ASTL, AZGP1, BANK1, BATF, BCL2A1, BFSP2, BIN2, BIRC7, BLK, BPI, BPIFB1, BPIFB2, BRS3, BTK, BTLA, BTNL8, C16orf54, C1QA, C1QB, C1QC, C1orf162, C22orf15, C2orf78, C3AR1, C5orf52, C6orf58, CA1, CA3, CA4, CA6, CAMK4, CASQ2, CCL11, CCL14, CCL17, CCL18, CCL19, CCL2, CCL21, CCL23, CCL25, CCL3, CCL3L1, CCL3L3, CCL4, CCL4L1, CCL4L2, CCL8, CCN2, CCR2, CCR3, CCR4, CCR5, CCR7, CCR8, CD160, CD177, CD19, CD1A, CD1B, CD1C, CD1E, CD2, CD200R1, CD22, CD226, CD244, CD247, CD27, CD28, CD300A, CD33, CD37, CD3D, CD3E, CD4, CD40LG, CD48, CD5, CD52, CD53, CD6, CD69, CD70, CD79A, CD79B, CD80, CD83, CD8A, CD8B, CD96, CDHR2, CDK15, CEACAM21, CEACAM6, CFP, CH25H, CHGB, CHI3L1, CHI3L2, CHRDL2, CHRNA1, CKM, CKMT2, CLC, CLIC3, CLIC5, CLNK, CLUL1, CMA1, CNR2, COL3A1, COMP, CORO1A, COX4I2, COX6A2, CPA3, CPA5, CPB1, CR2, CREM, CRISP3, CRNN, CRTAM, CSF2, CSF3, CSN3, CSRP3, CST7, CTLA4, CTSG, CTSK, CTSW, CXCL13, CXCL2, CXCR3, CXCR4, CXCR5, CXCR6, CXorf65, CYLC1, CYSLTR1, CYSLTR2, CYTH4, CYTIP, DCN, DEFA1, DEFA1B, DEFB1, DENND1C, DEPP1, DERL3, DES, DLK1, DMBT1, DNAAF1, DNAJC5B, DOCK2, DOK2, DPEP1, DPEP2, DPT, DTHD1, DUSP2, DUSP4, E2F5, EBI3, EDN3, EFHB, EOMES, ERAS, ERP27, EVI2A, EVI2B, FABP4, FAM107B, FAM131B, FAM163B, FAM177B, FAM209A, FAM209B, FAM216B, FASLG, FBLN7, FBXL16, FCER1A, FCER1G, FCER2, FCGR3A, FCMR, FCN1, FCRL2, FCRL3, FCRL5, FCRL6, FCRLA, FDCSP, FERMT3, FFAR3, FGD3, FGF17, FGL1, FHL5, FLT3, FNDC9, FOLR2, FRZB, FUT7, FXYD2, FXYD7, FYB1, FYN, G0S2, GARIN6, GATA1, GCHFR, GDF15, GFI1, GFI1B, GH1, GHRH, GIMAP2, GIMAP4, GIMAP5, GIMAP7, GJA4, GLYATL2, GMFG, GNGT2, GNLY, GPA33, GPR132, GPR15, GPR171, GPR174, GPR18, GPR183, GPR19, GPR25, GPR31, GPR52, GPR55, GRAP, GRAP2, GRM2, GYPA, GYPB, GZMA, GZMB, GZMH, GZMK, GZMM, H2BC3, H3C1, HAPLN1, HAS1, HBB, HBD, HBG1, HBG2, HBZ, HCLS1, HCST, HDC, HEATR9, HEMGN, HEPACAM2, HEPN1, HHATL, HIGD1B, HP, HPGD, HPGDS, HTR4, HUS1B, IBSP, ICAM2, ICAM3, ICOS, IFNB1, IFNG, IGFLR1, IGLL1, IGLL5, IGSF6, IKZF1, IL10RA, IL13, IL17A, IL18RAP, IL2, IL21, IL22, IL23A, IL24, IL26, IL2RA, IL2RB, IL2RG, IL33R, IL5RA, IL6, IL7R, IL9R, INPP5D, IQCF1, IRAG2, IRF4, IRF8, ISG20, ITGAL, ITGB2, ITGB7, ITIH3, ITK, ITM2A, ITPRIPL1, JAKMIP1, JAML, JCHAIN, JSRP1, KBTBD8, KCNA3, KCNC2, KCNK17, KHDRBS2, KIR2DL1, KIR2DL3, KIR2DL4, KIR2DS4, KIR3DL1, KIR3DL2, KIT, KLHL41, KLRB1, KLRC1, KLRC2, KLRC3, KLRC4, KLRC4-KLRK1, KLRF1, KLRF2, KLRG1, KLRK1, KNG1, KRT1, KRT71, KRT73, KRT81, KRT86, KRTAP10-6, KRTAP16-1, LAG3, LAIR2, LAPTM5, LAT, LAT2, LBP, LCK, LCN10, LCN8, LCP1, LEF1, LGALS12, LGALS14, LGALS2, LHX9, LIME1, LIPI, LPXN, LRRC36, LSP1, LTA, LTB, LTC4S, LTF, LTK, LUM, LY6H, LY86, LY9, MADCAM1, MAL, MAOB, MAP4K1, MAS1L, MATK, MB, MBD3L3, MBOAT4, MCEMP1, MFAP4, MFNG, MGP, MMP12, MS4A1, MS4A2, MS4A3, MS4A6A, MT1A, MUC7, MUCL3, MUSTN1, MYBPC2, MYBPH, MYF5, MYF6, MYH1, MYH2, MYL1, MYL11, MYL2, MYL4, MYO1F, MYO1G, MYOC, MYOZ1, MZB1, NCF1, NCF4, NCKAP1L, NCR1, NCR2, NCR3, NETO1, NEUROG1, NHERF4, NHLH1, NINJ2, NKG7, NLRP6, NSG2, NTRK1, NTSR2, OASL, OCM, ODAM, OMG, OR10V1, OR1E2, OR1J2, OR1N2, OR2A2, OR2L2, OR2W3, OR4A47, OR4F17, OR52H1, OR52N2, OR5B21, OR5J2, OR5M3, OR9G1, OR9G9, OSM, P2RX5, P2RY10, P2RY8, PARD6A, PARP15, PARVG, PATL2, PBX4, PCP4, PDCD1, PDE3B, PDE4B, PI16, PIK3IP1, PIK3R5, PIK3R6, PIM2, PIP, PLA2G2A, PLEK, PLEKHB1, PLEKHG7, PLN, PLVAP, PMCH, PNMT, PNOC, POSTN, POU5F1B, PPP1R16B, PPP1R1A, PPP1R2C, PPP3R2, PRAMEF15, PRF1, PRKCQ, PRL, PROK2, PRR4, PRSS1, PSMA8, PSTPIP1, PTGDR, PTGDS, PTGER2, PTGER4, PTPN22, PTPN7, PTPRC, PTPRCAP, PVRIG, PYHIN1, RAB33A, RAB37, RAC2, RAD21L1, RAMP3, RARRES2, RASAL3, RASGRP2, RASSF5, RAX, RCSD1, REG4, RERGL, RGCC, RGS1, RGS13, RGS2, RGS5, RGS7, RGS9, RHAG, RHOH, RIPOR2, RNASE1, RNASE6, S100A4, S100B, S100Z, S1PR1, S1PR4, SAA2-SAA4, SAMD3, SAMSN1, SASH3, SCGB3A1, SEBOX, SELE, SELL, SELP, SELPLG, SEPTIN4, SERPINA12, SERPINA3, SERPINA9, SFRP2, SFRP4, SH2D1A, SH2D1B, SH2D2A, SHISAL2A, SIGLEC5, SIGLEC6, SIRPD, SIRPG, SIT1, SKAP1, SLA, SLA2, SLAIN1, SLAMF1, SLAMF6, SLC17A3, SLC25A2, SLC30A2, SLFN12L, SLFN14, SLN, SMAP2, SMIM43, SMPX, SNAI3, SNX20, SOCS1, SP140, SPARCL1, SPIC, SPIN2A, SPOCK2, SPRR2E, SPRR2G, SPRR3, SRGN, SSUH2, STAMBPL1, STAP1, STAT4, STATH, STC1, SUSD3, SYNGR3, SYTL3, TAFA1, TAGAP, TAGLN, TARP, TBC1D10C, TBX21, TC2N, TCAP, TCL1A, TCN1, TENT5C, TESPA1, TEX44, TEX55, TF, TFF1, TFF3, THEMIS, THEMIS2, TIGIT, TIMD4, TINAG, TMCO2, TMEM150B, TMEM244, TMEM71, TMOD4, TNF, TNFRSF13B, TNFRSF13C, TNFRSF17, TNFRSF1B, TNFRSF4, TNFSF8, TNNC1, TNNI2, TNNT3, TOX, TPSAB1, TPSB2, TPSD1, TPSG1, TRAF3IP3, TRAT1, TREML1, TRPC3, TSPAN32, TSPAN8, TTC16, TTC24, TTC34, TXK, TYROBP, UBASH3A, UBQLNL, UCP2, UTS2, VCX3B, VGF, VNN2, VPREB3, VSIG4, VWA5A, VWC2, WNT1, XCL2, ZAP70, ZBTB32, ZFP57, ZFP82, ZG16B, ZIK1, ZNF101, ZNF157, ZNF331, ZNF583, ZNF671, ZNF683, ZNF831, ZPBP2

Column: pcbi.1007445.s002.xlsx-Brain-SCMarker
Caption: **S1 Data**  Marker gene list.(XLSX)  Click here for additional data file
Genes (668): ABLIM1, ABTB3, ADAM11, ADAM22, ADAM28, ADAMTSL1, ADARB2, ADCY2, ADGRB3, ADGRL3, AFF3, AGAP1, AGBL4, AHI1, AKAP12, AKAP6, AKAP9, AKT3, ALCAM, ALDH1A1, ANK2, ANK3, ANKRD12, ANKRD17, ANKRD26, ANKRD36, ANKRD36C, ANKS1B, ANO4, APBB1IP, APLP2, APP, ARAP2, ARFGEF3, ARGLU1, ARHGAP21, ARHGAP22, ARHGAP24, ARHGAP32, ARID1B, ARID4B, ARPP21, ASH1L, ASIC2, ASTN2, ATP10B, ATP1A1, ATP1A2, ATP1B1, ATP2B1, ATP2B2, ATP8A2, ATRNL1, ATRX, ATXN1, AUTS2, BAZ2B, BCAS3, BDP1, BICD1, BMPR1B, BPTF, BRAF, BRINP1, BRINP3, C8orf34, CA10, CACNA1A, CACNA1B, CACNA1C, CACNA1D, CACNB2, CACNB4, CACNG2, CADM1, CADM2, CADM3, CADPS, CADPS2, CALM1, CALN1, CAMK2B, CAMK2D, CAMK4, CAMKK2, CAMTA1, CARMIL1, CBLN1, CCDC88A, CCDC91, CCNI, CCSER1, CDC42BPA, CDH10, CDH12, CDH18, CDH20, CDH22, CELF2, CELF4, CEP126, CEP85L, CERCAM, CHD7, CHD9, CHGB, CHL1, CHN2, CHST11, CKB, CLASP1, CLASP2, CLIP1, CLMP, CLSTN1, CLSTN2, CLU, CNKSR2, CNTN1, CNTN4, CNTNAP2, CNTNAP4, CNTNAP5, CPE, CPEB4, CPLX2, CSMD1, CSMD2, CSMD3, CTNNA2, CTNNA3, CTNND2, CUX1, DAB1, DCC, DCLK1, DCLK2, DDX17, DGKB, DGKG, DGKH, DGKI, DIP2B, DLG1, DLG2, DLGAP1, DMD, DNER, DNM1, DNM3, DOCK10, DOCK3, DOCK4, DOCK5, DOCK8, DPF3, DPP6, DPYD, DPYSL2, DSCAM, DSCAML1, DST, DTNA, DYNC1I1, EDIL3, EFNA5, EHBP1, EIF4G3, ELAVL3, ELMO1, ELMOD1, ELP4, EML5, ENO2, ENOX1, EPB41, EPB41L3, EPHA6, EPHB1, EPN2, ERBB4, ERBIN, ERC1, ERC2, ESRRG, ETV1, EXOC4, EXOC6B, EXPH5, FAF1, FAT2, FAT3, FBXL17, FER, FGF12, FGF14, FGFR2, FHIT, FHOD3, FMN2, FMNL2, FNBP1, FOXN3, FRMD3, FRMD4A, FRMD4B, FRMD5, FRMPD4, FSTL4, FSTL5, FUT8, FUT9, FYN, GABBR1, GABBR2, GABRA1, GABRA2, GABRB1, GABRB2, GABRG2, GABRG3, GAD1, GAD2, GALNT13, GALNT14, GALNT17, GALNT18, GALNTL6, GAPDH, GNAS, GOLGA4, GPATCH8, GPC5, GPC6, GPHN, GPM6A, GPM6B, GPR158, GRIA1, GRIA2, GRIA3, GRIA4, GRID1, GRID2, GRIK1, GRIK2, GRIK3, GRIK4, GRIN2A, GRIN2B, GRK3, GRM1, GRM3, GRM4, GRM5, GRM7, HCN1, HECTD4, HECW1, HERC1, HIP1, HIPK2, HIVEP3, HS3ST4, HS6ST3, HSP90AA1, HSP90AB1, IL1RAPL1, IL36B, INPP4B, IQCJ-SCHIP1, ITFG1, ITPR2, JAKMIP2, JMJD1C, KANSL1, KAZN, KCND2, KCND3, KCNH1, KCNH7, KCNIP4, KCNJ3, KCNK1, KCNMA1, KCNQ3, KCNQ5, KCTD8, KIAA1217, KIF13A, KIF1B, KIF21A, KIF5C, KIRREL3, KIT, KLF12, KMT2A, KMT2E, LAMA2, LDLRAD3, LDLRAD4, LGI4, LHFPL3, LHFPL6, LIMA1, LIMCH1, LRFN5, LRMDA, LRP1B, LRRC4C, LRRTM4, LSAMP, LUC7L3, LUZP2, MACF1, MACROD2, MAGI1, MAGI2, MAML2, MAML3, MAN2A1, MAP1B, MAP2, MAP4K4, MAP7, MAPK10, MAPT, MARCHF1, MBD5, MBP, MCC, MCF2L, MCTP1, MDGA2, MED13L, MEF2A, MEF2C, MEGF10, MGAT4C, MICAL2, MKLN1, MMP16, MOBP, MON2, MSI2, MSRA, MTCL1, MTHFD1L, MTUS2, MYCBP2, MYH10, MYO16, MYO1D, MYO5A, MYO6, MYO9A, MYRIP, MYT1L, NAALADL2, NALCN, NALF1, NAV1, NAV2, NAV3, NBEA, NCAM1, NCAM2, NCKAP5, NCOA1, NCOR1, NDRG2, NDRG4, NDST3, NEBL, NEGR1, NF1, NFIA, NFIB, NHSL1, NKAIN2, NKTR, NLGN1, NLGN4X, NMNAT2, NOS1AP, NOVA1, NPAS3, NRCAM, NRG1, NRG3, NRXN1, NRXN2, NRXN3, NTM, NTRK2, NTRK3, NUCKS1, NXPH1, OGA, OPCML, OPHN1, OSBP2, OTUD7A, OXR1, PAK5, PAM, PAN3, PARD3B, PATJ, PBX1, PCBP3, PCCA, PCDH15, PCDH9, PCLO, PCM1, PCNX2, PCSK6, PDE10A, PDE1A, PDE3B, PDE4B, PDE4D, PDZD2, PDZRN4, PEBP1, PEX5L, PHACTR2, PHIP, PHLPP1, PHYHIPL, PIK3C2A, PIP4K2A, PITPNC1, PKD1, PKP4, PLCB1, PLCB4, PLCH1, PLCL1, PLCXD3, PLD5, PLEKHH1, PLP1, PLXDC2, PLXNA4, PNISR, POU2F1, PPFIA2, PPFIA4, PPIG, PPM1H, PPM1L, PPP1R9A, PPP2R2B, PPP3CA, PREPL, PREX2, PRKACB, PRKCA, PRKCE, PRKD1, PRKG1, PRKN, PRMT8, PRNP, PRPF38B, PRRC2C, PRUNE2, PSAP, PSD3, PTGDS, PTK2, PTN, PTPN4, PTPRD, PTPRG, PTPRK, PTPRM, PTPRR, PTPRT, PTPRZ1, PXK, QKI, RAB3C, RABGAP1L, RALYL, RASGEF1B, RASGEF1C, RBFOX1, RBFOX2, RBFOX3, RBM25, RBM6, RBMS3, RCAN2, RELN, RERE, REV3L, RFX3, RGS7, RGS7BP, RIMS1, RIMS2, RIT2, RNF130, RNF220, ROCK2, RORA, RTN1, RTN4, RUNX1T1, RYR1, RYR2, RYR3, SAMD12, SAMD4A, SBF2, SCAPER, SCD5, SCLT1, SCN1A, SCN2A, SEMA5A, SFMBT2, SFXN5, SGCZ, SGIP1, SGK1, SH3GL2, SHANK2, SHISA6, SHTN1, SIK3, SIPA1L1, SIPA1L3, SLC12A5, SLC1A2, SLC1A3, SLC24A2, SLC24A3, SLC35F1, SLC35F3, SLC35F4, SLC38A1, SLC44A1, SLC4A10, SLC4A4, SLC4A8, SLC5A11, SLC6A1, SLC8A1, SLC9A9, SLIT3, SMYD3, SNAP25, SNAP91, SNED1, SNTG1, SON, SORBS1, SORCS3, SOX5, SOX6, SPARCL1, SPATS2L, SPHKAP, SPIDR, SPOCK1, SPOCK2, SPOCK3, SPTBN4, SREK1, SRGAP2, SRGAP3, SRPK2, SRRM2, SRRM3, SRRM4, SRSF11, SSBP2, ST18, ST3GAL6, ST6GAL1, ST6GALNAC3, STAG1, STARD13, STK32A, STMN2, STXBP1, STXBP5, STXBP5L, SUPT3H, SV2B, SYN2, SYN3, SYNDIG1, SYNE1, SYNPR, SYP, SYT1, SYT2, TAFA2, TANC2, TBC1D5, TCF12, TCF4, TENM1, TENM2, TF, TFAP2B, TIAM1, TMEM108, TMEM117, TMEM178A, TMTC2, TNIK, TNR, TNRC6A, TNRC6B, TRHDE, TRIM2, TRIM9, TRIO, TRMT9B, TRPM3, TRPS1, TSPAN5, TTC17, TTC3, TTLL7, TUT4, UBE2E2, UBR5, UNC13C, UNC5C, UNC5D, UNC79, UNC80, USP47, UTRN, VAT1L, VAV3, VCAN, VSNL1, VWA8, VWC2, WWOX, XKR4, XKR6, XYLT1, ZBTB20, ZC3H13, ZEB1, ZEB2, ZFAND3, ZFPM2, ZFYVE28, ZHX3, ZIC1, ZNF385B, ZNF385D, ZNF521, ZNF536, ZNF638, ZNF804A, ZNF804B, ZSWIM6

Column: pcbi.1007445.s002.xlsx-Brain-Top_expressed
Caption: **S1 Data**  Marker gene list.(XLSX)  Click here for additional data file
Genes (674): ABLIM1, ABTB3, ACYP2, ADAM10, ADAM22, ADARB2, ADCY1, ADGRB3, ADGRL3, ADK, AFF3, AGAP1, AGBL4, AHI1, AIG1, AKAP12, AKAP6, AKAP9, AKT3, AMPH, ANK2, ANK3, ANKRD11, ANKRD12, ANKRD17, ANKRD26, ANKRD36, ANKRD36C, ANKS1B, APBA1, APLP2, APP, ARB2A, ARFGEF3, ARGLU1, ARHGAP21, ARHGAP26, ARHGAP44, ARHGEF7, ARID1B, ARID4B, ARPP21, ASH1L, ASIC2, ASTN2, ATP1A1, ATP1B1, ATP2B1, ATP2B2, ATP8A2, ATRX, ATXN1, AUTS2, BACH2, BAZ1B, BAZ2B, BCAS3, BDP1, BICD1, BIRC6, BLTP1, BOD1L1, BPTF, BRAF, BRINP1, BRINP3, BRWD1, BTBD9, C2CD5, CA10, CACNA1A, CACNA1B, CACNA1C, CACNA1D, CACNB2, CACNB4, CACNG2, CADM1, CADM2, CADM3, CADPS, CADPS2, CALD1, CALM1, CALN1, CAMK1D, CAMK2B, CAMK2D, CAMK4, CAMKK2, CAMSAP2, CAMTA1, CARMIL1, CCDC88A, CCDC91, CCNI, CCSER1, CDC42BPA, CDH10, CDH18, CDH20, CDH22, CDK14, CECR2, CELF2, CELF4, CEP112, CEP290, CEP350, CEP85L, CHD7, CHD9, CHGB, CHN2, CIRBP, CKB, CLASP1, CLASP2, CLIP1, CLMP, CLSTN1, CLU, CNKSR2, CNTN1, CNTN4, CNTNAP2, CNTNAP4, CNTNAP5, CPE, CPEB3, CPEB4, CPLX2, CSMD1, CSMD2, CSMD3, CTNNA2, CTNNA3, CTNND2, CUX1, CWF19L2, DAB1, DDX17, DENND4A, DENND5B, DGKB, DGKG, DGKI, DIP2B, DIP2C, DLG1, DLG2, DLGAP1, DMD, DNAAF9, DNER, DNM1, DNM3, DOCK3, DOCK4, DPF3, DPP6, DPYSL2, DSCAM, DSCAML1, DST, DTNA, DTNB, DYNC1H1, DYNC1I1, DYNC2I1, EHBP1, EIF4G3, EIF5B, ELAVL3, ELMO1, ELP4, EML5, ENO2, ENOX1, EPB41, EPB41L3, EPHA6, EPHB1, ERBB4, ERC1, ERC2, ESRRG, ETV1, EXOC4, EXOC6B, EXPH5, FAF1, FAM168A, FAT2, FBXL17, FBXO11, FCHSD2, FER, FGF12, FGF14, FHIT, FMN2, FMNL2, FNBP1, FOXN3, FRMD4A, FRMD5, FRMPD4, FRY, FSTL5, FTO, FUT8, FUT9, GABBR1, GABBR2, GABRA1, GABRB1, GABRB2, GALNT13, GALNT17, GALNT18, GALNTL6, GAPDH, GARNL3, GDAP1, GLCCI1, GLCE, GNAO1, GNAQ, GNAS, GOLGA4, GOLGB1, GOLM2, GPATCH8, GPC6, GPHN, GPM6A, GPR137C, GPR158, GRAMD1B, GRIA1, GRIA2, GRIA3, GRIA4, GRID1, GRID2, GRIK2, GRIN2A, GRIN2B, GRM1, GRM3, GRM4, GSK3B, HCN1, HDAC8, HDAC9, HECTD4, HECW1, HECW2, HERC1, HIVEP3, HMGB1, HS6ST3, HSP90AA1, HSP90AB1, IL1RAPL1, IMMP2L, INPP4B, IQCJ-SCHIP1, ITFG1, ITSN1, JAKMIP2, JARID2, JAZF1, JMJD1C, KANSL1, KAZN, KCND2, KCND3, KCNH1, KCNH7, KCNIP4, KCNJ3, KCNK1, KCNMA1, KCNQ5, KCTD8, KDM2A, KIF1B, KIF21A, KIF3A, KIF5C, KIRREL3, KLF12, KMT2A, KMT2C, KMT2E, KSR2, KTN1, LAMA2, LDLRAD3, LDLRAD4, LHFPL3, LHFPL6, LIMA1, LIMCH1, LPP, LRBA, LRCH1, LRMDA, LRP1B, LRRC4C, LRRTM4, LSAMP, LUC7L3, MACF1, MACROD2, MAGI1, MAGI2, MAML2, MAML3, MAN1A2, MAP1B, MAP2, MAP3K5, MAP7, MAPK10, MAPT, MARK3, MBD5, MCF2L, MCTP1, MCU, MDGA2, MED13L, MEF2A, MICAL2, MICU1, MKLN1, MMP16, MON2, MPHOSPH8, MSI2, MSRA, MTCL1, MTUS1, MTUS2, MYCBP2, MYH10, MYO16, MYO5A, MYO6, MYO9A, MYRIP, MYT1L, N4BP2L2, NAALADL2, NALCN, NALF1, NAV2, NBEA, NCAM1, NCAM2, NCKAP5, NCOA1, NCOR1, NDRG4, NDST3, NEBL, NEGR1, NEK1, NEMF, NF1, NFIA, NFIB, NIPBL, NKAIN2, NKTR, NLGN1, NLGN4X, NMNAT2, NOS1AP, NOVA1, NPAS3, NR3C1, NRCAM, NRG1, NRG2, NRG3, NRXN1, NRXN2, NRXN3, NTM, NTRK2, NTRK3, NUCKS1, NXPH1, OGA, OLFM3, OPCML, OSBP2, OTUD7A, OXR1, PAFAH1B1, PAK5, PAM, PAN3, PATJ, PBX1, PCBP3, PCCA, PCDH9, PCLO, PCM1, PCNX2, PDE10A, PDE1A, PDE3B, PDE4B, PDE4D, PEBP1, PHACTR1, PHACTR2, PHACTR3, PHF14, PHF21A, PHF3, PHIP, PITPNC1, PKD1, PKP4, PLCB1, PLCB4, PLCH1, PLCL2, PLCXD3, PLD5, PNISR, POU2F1, PPFIA2, PPIG, PPM1E, PPM1H, PPM1L, PPP1R9A, PPP2R2B, PPP3CA, PREPL, PRKACB, PRKCA, PRKCE, PRKG1, PRKN, PRNP, PRPF38B, PRRC2C, PRUNE2, PSAP, PSD3, PTEN, PTK2, PTPN4, PTPRA, PTPRD, PTPRG, PTPRK, PTPRR, PTPRT, PTPRZ1, QKI, R3HDM1, R3HDM2, RAB3C, RABGAP1L, RALGAPA1, RALYL, RAPGEF2, RAPGEF4, RASGEF1C, RB1CC1, RBFOX1, RBFOX2, RBFOX3, RBM25, RBM26, RBM6, RCAN2, RELN, RERE, REV3L, RFX3, RFX7, RGS7, RIMS1, RIMS2, RIT2, RNF115, RNF130, RNF150, ROBO2, ROCK2, RORA, RPL13, RPL21, RPRD2, RPS6KA5, RSF1, RTN1, RTN3, RTN4, RUNDC3B, RUNX1T1, RYR1, RYR2, SAMD12, SBF2, SCAF11, SCAPER, SCD5, SCLT1, SCMH1, SCN2A, SCN8A, SENP6, SEPTIN7, SETD2, SETD5, SFPQ, SGCZ, SGIP1, SGK1, SH3GL2, SHANK2, SHISA6, SIK3, SIPA1L1, SIPA1L3, SLC1A3, SLC24A2, SLC24A3, SLC35F3, SLC35F4, SLC38A1, SLC4A10, SLC4A4, SLC8A1, SLIT3, SLTM, SMARCA2, SMYD3, SNAP25, SNAP91, SNED1, SNTG1, SOBP, SON, SORBS1, SORCS3, SOS1, SPAG9, SPHKAP, SPIDR, SPOCK1, SPOCK2, SPOCK3, SPTBN4, SREK1, SRGAP2, SRGAP3, SRPK2, SRRM2, SRRM3, SRRM4, SRSF11, SSBP2, SSH2, ST18, STAG1, STMN2, STRBP, STXBP1, STXBP5, STXBP5L, SUPT3H, SV2B, SYN2, SYN3, SYNDIG1, SYNE1, SYNPR, SYP, SYT1, SYT14, TAOK3, TBC1D5, TBCK, TCERG1, TCF12, TCF4, TENM1, TIAM1, TIMM23B, TLL1, TMCC1, TMEFF2, TMEM108, TMEM117, TMEM178A, TMEM178B, TMTC2, TNIK, TNKS, TNR, TNRC6A, TNRC6B, TRAPPC9, TRHDE, TRIM44, TRIM9, TRIO, TRMT9B, TRPC1, TRPM3, TSPAN5, TTC17, TTC3, TTLL7, TUT4, UBASH3B, UBE2E2, UBR3, UBR5, UNC13C, UNC5C, UNC5D, UNC79, UNC80, USP34, USP47, VCAN, VPS13B, VPS13C, VPS53, VSNL1, VWA8, VWC2, WAC, WDFY3, WDPCP, WDR70, WWOX, XKR4, XKR6, XYLT1, ZBTB20, ZC3H13, ZCCHC7, ZEB1, ZFAND3, ZFPM2, ZFYVE28, ZHX3, ZIC1, ZNF292, ZNF385B, ZNF385D, ZNF521, ZNF536, ZNF638, ZNF704, ZNF804A, ZRANB2, ZSWIM5, ZSWIM6
